Paper: PMC12721125 (part 118 of 164)
Source: Rummagene, which extracts columns of genes from supplementary tables. Genes are given as human symbols even where the study used another organism, and not in the table's order.

Column: peerj-13-20467-s006.xlsx-c5_go_v2023_2_Hs_symbols-Unnamed_521
Genes (323): ING4, TOP2B, OXTR, RTEL1, KIF20B, RBM8A, FOXJ3, XRN1, HOXC10, MVB12A, SLC23A2, MMP9, ZNF830, NUP153, LRGUK, SMAD7, TIPRL, LGALS3, LCLAT1, OR4C6, HSF1, FPR2, MSH2, RRM2, ZPBP2, LARP7, P2RX1, RBM5, WNT9A, SLC6A4, FUT1, RNF19B, FCN2, MYH9, KAT2A, NKRF, PTPRJ, SH3PXD2B, NAIF1, ZNF106, PARVG, GNB1, GDI1, SLC28A3, PLK3, IDUA, PFN1, FZD9, MICA, TAOK2, NDUFC1, PJA2, GPR155, SMC4, RARA, SYT4, SERPINF1, FYCO1, OTUD3, MKKS, NEURL1, SSTR1, HES2, RAC3, SNAI2, EME1, RNF180, OR8B2, RGS9, SCN5A, FBXO45, MID1, FLNB, LTF, NR1H4, TAS2R16, MAP3K3, PLXNA4, FBXO8, FMR1, PIGO, KIT, TCF23, POLB, SOD2, OR4D11, SOX17, PKHD1, ITGA2, PLA2G5, DIRAS3, NOP14, EIF2AK3, MAD2L2, IER3, PRKCD, FIS1, SEPTIN1, ETV1, UGT2A3, VSNL1, NPY, SMO, FGA, TENT4B, LGMN, RNF167, FCER2, PRKAG1, NRG1, FNIP2, KIFBP, MRPS22, SOAT2, FBXO11, NIPBL, LETM1, FRAT1, ISG15, PGLYRP3, HSPBP1, THUMPD1, SLC24A5, PTPRE, PLXNA1, ECM1, MT1F, JAK2, LHX4, GPM6B, THBS3, POLR3B, MCHR2, HK2, LRP5, SRPK1, TAS2R50, KAT7, SLAMF1, TNFSF18, SNRNP200, PIP5KL1, PLA2G6, EIF2S1, SCD, PPP1R16B, TPM1, ELP1, NKX2-5, YOD1, HYAL3, KLK3, PDE3B, NDUFS3, RTN4R, JAM3, TMEM161A, RAC2, TIPARP, GRIPAP1, FTCD, MBD5, SMARCAL1, SGCE, FANCI, SOX13, PARP10, SNX9, SORL1, LRRC43, FKBP8, PNPLA4, SLFN11, VEGFD, KCNMB2, PIBF1, RPTOR, MUC17, GPC1, GATA6, IGFBP3, TCAP, FMC1, FBLN5, PIGR, GPR18, SNCA, MDK, POMK, STIMATE, PAK1, PRKAA1, ITGA4, NDN, P2RY12, NAA80, SLC46A2, IL18BP, PICK1, MCM2, RYK, KIF9, RNF40, S100A8, GRIN1, VPS35, SMCHD1, IL15, MNAT1, TRPC1, STMP1, HRH3, ETV2, FITM2, TLN1, FGF3, MAD2L1, WDR82, IRS4, MYOM1, MCL1, MROH2B, PDCD4, GPER1, KCNQ1, RAB5C, RIDA, MARCKSL1, SERINC3, SEPSECS, KMT2A, IL20, PIK3C2A, POU3F2, TECTA, MYOC, JAGN1, LMX1A, SLC34A1, HAS2, SYN3, TRPM2, HRC, MTHFR, ULK2, NAGLU, P2RX7, OTP, PCDHB9, MEF2C, FGD5, IRF2BPL, HMGA1, IGFN1, LHX5, UBE2L3, KRTAP10-9, LRRK2, GPAA1, TMEM43, SDC4, SOST, HECTD1, H4C13, TNFRSF12A, SLC6A15, PAM16, OLIG2, UMOD, MYADM, KANK2, VPS4B, TMIGD3, RBM46, FASN, GHSR, SOX4, LARP1B, RIOX1, SCN11A, GRM2, TOR1B, UCP1, KDELR3, DEGS1, TFAP2B, NR2F1, HES1, KDM1A, MAGEA4, PAFAH1B1, NR2F2, TDRD3, HAUS1, RLBP1, PRPF38B, ETFA, ZC3H12A, STON1, PTK6, UBASH3A, NR4A3, ISCU, PKIB, NUDT2, OSBPL7, TUNAR, TMEM170A, MT3, ERBIN, NEURL1B, SRD5A3, MYBPC3, PTK2, HIPK2, SDHB, PRDX2, STRC, ST3GAL2, TPSD1, NRSN1, P2RX2, TARBP2

Column: peerj-13-20467-s006.xlsx-c5_go_v2023_2_Hs_symbols-Unnamed_522
Genes (328): MAP3K4, TNFSF4, NT5C2, KNSTRN, SCD5, ITGAV, SLC25A25, OR4D1, H4C14, TRPV3, OR8B3, IL17A, NEUROD1, LRSAM1, NR2F2, RBM6, GIMAP8, RNF41, SAMD10, NUP155, MYOM2, NANOS1, GPR173, SMOC2, NR3C1, MEFV, MYH1, PLAA, TM4SF5, SERBP1, PID1, MAF, SYNE2, JARID2, HMGB1, FN1, MYBPH, PNPLA5, KIFAP3, LRRC8A, PFN2, GPR35, GPR156, PRPF39, NKX1-1, EIF5A, MID1IP1, LARP4, SREBF1, IRF3, PLXNA2, TRPM4, OTUD4, GRM1, MYL12A, FCN3, HBEGF, PRKAA2, RHEB, FBXW7, NRP1, RAC1, FBXO17, SLC6A18, PDRG1, MYD88, PJVK, POLD1, IL18RAP, SLC29A1, EIF2AK4, RTN4RL1, MEAF6, SSTR2, G6PC1, GPR183, VGF, RTN4, JAM2, TNFRSF1A, MACIR, RAPSN, SMARCA2, FBLN7, NOC2L, DMC1, LHX6, SORT1, EVI5, NDRG1, SLC38A1, TCIM, KIT, MCM3AP, PPP3R1, FKBP8, RNF8, XDH, TBC1D1, SOX4, LRRC4B, UFL1, MVB12B, LGR6, JKAMP, NDP, HM13, POLR3C, SCN7A, POU4F3, RPS6KB1, SPHK1, MNT, MLST8, LPAR1, SOX2, HLA-DRB1, UGT2B10, FGF4, FLNC, ZER1, MED1, MADCAM1, TOR2A, MTCH1, PRKAG2, SMC3, FYN, SSH2, TMSB4X, TCOF1, TAS2R60, PIK3C3, MET, LRRC7, NAT8, STX3, SETD2, TLR9, GRM3, SMTNL1, KDR, P2RX4, MARK1, PLCB1, ISL1, THBS4, MSH2, NRG1, PARP11, LMBRD1, VPS36, KLKB1, HAUS2, OR4D2, SYNDIG1, MSH3, ZNF592, ELP2, LDB1, EDN1, PRKCSH, NAXE, SMARCA1, IHH, TMEM65, DEGS2, VSNL1, SHANK3, HYAL4, KCNA5, FLCN, TREM2, MEGF8, SNX17, SOX18, LHX8, ZW10, G6PD, P4HTM, PTPN1, HRH4, NUDT22, PKIG, SPAST, YEATS4, NDUFC2, GRM5, MUL1, TPSG1, RNF20, PIK3C2B, WLS, INSM1, PARP3, ITGA2, PLXNB1, SON, THY1, FZD5, FBXO9, GPS2, KAT5, TFAM, HECTD3, RASA2, OLIG3, PDCD5, TOP3A, IL21, PIGK, RNF19A, ITGAL, PTPA, TENT5A, KITLG, WNT9B, HPGD, PIGP, HRG, FGB, TNF, SGMS1, TAS2R19, OTUD7A, SETX, FAXDC2, SNX10, TCF3, P4HB, FOXK2, P2RX3, ST3GAL3, FKBP1A, UBASH3B, MID2, PLA2G6, ZEB1, SUFU, SYT5, TMEM33, ILK, KMO, MT1G, ITGA2B, GNB5, RUVBL2, PLK4, TLN2, HES5, PCLO, SHANK1, TGFB2, PXN, RBMY1B, NOP16, PAWR, SLC4A2, KCNQ3, PAPPA, KCNMB3, GCM1, SMC5, HTRA2, GPC3, RNF10, TAOK3, NRSN2, LHCGR, MAGEA6, THUMPD2, UROS, STK39, KIF24, IER3, RAMP1, FGD6, FOXA1, NDUFS4, RAB7A, SLC22A12, KAT2A, GDI2, EME2, SOX10, RC3H1, GRIN2B, ULK3, NRAS, POMT1, LCT, MRPS23, SLC25A12, FANCL, SPHK2, MYRIP, MAS1, PANK2, UBL4B, P2RY1, MN1, FRK, HSP90AA1, PHB1, PRF1, S100A9, HK2, SLC6A5, IFI35, RARB, KRTAP11-1, FCGR1A, ETFB, HES3, NKX3-1, SMYD2, EXT1, FOXK1, EREG, FRAT2, NEURL3, UBE2N, RNF168, RRM1, SDHC, KIAA0319, SEBOX, SCN1B

Column: peerj-13-20467-s006.xlsx-c5_go_v2023_2_Hs_symbols-Unnamed_523
Genes (322): LSM14A, NBN, TENT5B, SGO1, RAB7B, TNFAIP1, EVI5L, RAMP2, MIF, S100A1, ESR1, RNF6, SLC39A12, SSTR3, VIP, RTN4R, FRMD5, MSH4, RC3H2, EXT2, PIK3C2G, DERA, PLAA, TGFB3, PLCB2, PEF1, GRM5, RCC1, PTPN22, ITGA2, LIMCH1, OR4D10, RBX1, ELP3, UMOD, RHOA, RORA, ONECUT1, UFM1, SPTLC1, EIF2B2, STX4, INA, MAP3K5, MYCBPAP, MECOM, TMIGD1, SHISA6, KLHL31, SOX8, MYH2, S100B, LRRC8D, MAGEA8, NR2F6, VTN, SOX7, GDF10, MEFV, SP1, RAB10, YLPM1, WWOX, PAEP, H4C15, TBC1D10A, METTL3, PDE7B, SLC22A4, KMT2A, LHX9, WRAP53, KCNQ1, NDRG3, MAFB, SCN8A, LPAR3, GRB2, PNPLA6, FANCM, NLGN1, FBXW7, PRKAG3, SMARCA4, LDB2, SULF1, AFG2A, SHANK2, KCNH5, PRG2, GREM1, GRM7, TIAM1, SLC25A13, MYD88, MEN1, FOXO1, SNAI1, HMGB2, SSTR1, P2RY6, HES4, MT1H, PIGU, JPH1, TELO2, LILRA2, FGF10, SLC2A10, FZD8, SLC7A1, SH2D3C, OR4D5, RTN4RL2, LARP4B, FOXK2, TREML1, PLA2G10, HLA-B, NEUROD2, PAQR7, NADK, GRM2, SPI1, FRMD8, NPM1, LRP2, KHDC3L, PARK7, TMEM14B, SREBF2, TCF4, MYH11, SMARCA2, OR8B4, IL1A, MCU, TRAP1, PRKACA, SP3, PLAAT3, NKX1-2, TMEM38A, MAG, G6PC2, TNFRSF1B, PRPF4, SOX17, PDCD6, SLC6A2, KRT1, HAUS3, ZEB2, IRF7, INSM2, PTPRC, FOXD1, GPD1L, GNG3, HERC2, SERP1, GRWD1, SYT6, SMC6, GPHRA, TNFSF8, FLNA, FBXO2, PHB2, RNF43, HMBOX1, HMGXB4, KITLG, NRXN1, LRRK2, MMP1, IL17F, PIGQ, GPR37, P2RX4, RACK1, SP100, NT5E, RB1, PLK5, IL22RA2, SNTA1, MYOZ1, JAM3, KRTAP12-1, TAS2R20, TNFRSF1A, SEC24B, SLC6A6, HCRTR2, FBN1, KIF13A, HSP90AB1, GLI3, SMG6, THUMPD3, MYL12B, HPN, NOP2, LHX8, TMEM259, TOPBP1, NDUFS1, TACSTD2, HEXIM1, MRPS24, SOD1, UBL5, SGMS2, MAST1, NUCLEOLIN, NSMCE3, MID2, SMURF2, PPARG, PIK3R4, FLCN, ICMT, IFNG, MFSD2B, KNG1, EXOSC1, PHLDB2, HYAL1, PRCP, STOM, RASD1, VPS37A, GET1, HSF1, NUDT1, SDHD, PKDCC, CIMAP3, MACROH2A1, TMEM70, SYNE2, KDR, TRPM5, OTUD5, DMPK, GABARAP, EDN2, FBXW11, MYH9, PDCD10, GPR31, IFI6, FLT3, LDLR, NDUFS5, VCAM1, FZD3, IL10, THSD4, PRKCZ, OTUD7B, SLC43A1, TFAP2A, ITGA3, RBM7, RRM2, POLR3D, NUDT3, SOD2, JCAD, MARK2, TRABD2A, TSHR, KCNMB4, ZWILCH, HTR1A, PARP12, P2RX7, SDC2, RNF169, PLXNB2, ROCK2, TBCK, PAX6, PLXNA3, TCL1A, UGT2B11, UBQLN1, MPO, PKD1, KIFBP, EML1, FER, MTCP1, RNF40, NKX6-1, ELK1, ITGB1, FCGR2B, HSPA1A, LRRC61, ST3GAL4, KIF9, NR5A1, FOLR1, POLD2, ITGA4, ZFAND2A, PAG1, SAMD12, FCER1G, FGF5, TAS2R7, FKBP1B, NEDD1, RPTOR, POMT2, ITGAM, NUP188, KAT5, SCP2

Column: peerj-13-20467-s006.xlsx-c5_go_v2023_2_Hs_symbols-Unnamed_524
Genes (323): MCUB, GABARAPL1, PTPRB, FGF13, GRIA1, NLGN2, RAD50, SHANK2, SMCHD1, UFSP2, SLC43A2, PRDM1, PIK3C2A, GRM6, HSPA1B, TIMP1, MYOZ2, MERTK, LILRA5, NPM2, P2RX7, JMJD6, SEC24C, PLCB3, MISP, SELENOI, HES5, PABPN1, MYD88, ITGA3, KIFC1, MED1, ZWINT, TGFBR1, FES, SUPT20H, EDN3, NSF, EIF4A1, IDS, RFPL1, UPK3A, RAB13, NUPR1, HERC3, FCGR3A, TRIM72, NR6A1, MGLL, ETS1, MRC1, RNF10, TNF, JPH2, AFG2B, PRKN, SUCNR1, SPTLC2, SESN2, ZFP36, NUP214, NCF1, HNRNPA1, SOX5, FCGR2B, SLC2A13, PEX2, TAS2R3, NDNF, REC8, FZD9, EVL, FGF6, FMNL1, TMEM38B, H4C16, LHX9, SPI1, GDF7, ONECUT2, KIRREL1, PKLR, G6PC3, TMOD3, INCENP, TIAM2, OR8B8, ELL3, DGAT1, HSCB, RNF170, MAGEA9, PAF1, NOP53, MT1M, FAS, MYZAP, FOXO3, LMNA, RNF5, TCL1B, LARP6, TMX4, NECTIN2, IL17RA, RNPS1, OTUD6A, ITGB1, TP53, PRKCD, P2RX5, KDM2B, PLRG1, FRS2, DNA2, FZD4, TNFRSF8, SCN9A, OR4D11, NRXN2, TENT5C, TRABD2B, MACROH2A2, NSMF, KIF11, LIF, IGF1, MRPS25, SEMA6A, MAP3K7, SMARCB1, HMGA2, P4HTM, USP10, SAMHD1, VCP, KCNQ1, GRTP1, SIK3, EXOSC10, SNAI2, ITGA4, HTR1B, PIP4K2A, FLRT1, FGF19, SDHAF3, TAS2R8, SLC22A5, PLXNB3, PIH1D1, RRM2B, SPINK2, FBXO21, PPHLN1, NCAPG2, ELP4, ITGB3, GPHRB, NR3C1, LEP, MAGI1, SLC25A14, MYH8, FBXW7, PPARA, MYOD1, TSPAN32, IFT122, KNDC1, FDFT1, STRIT1, TBK1, LEF1, PAWR, WASL, PLCB1, PTX3, MTMR9, UCP2, LTA4H, SORBS2, TBC1D10B, NDUFS6, EZH2, KAZN, SMUG1, SLC4A10, PBRM1, RBM8A, P2RY1, VSTM1, SSTR2, SPINK1, XRN1, HSPA1A, RORC, IRF8, PARL, TAPT1, FOXA1, KIDINS220, NCBP2, PKD1L1, KISS1R, MARK3, SNX5, UGT2B15, SEMA3A, PLXNA4, TNFRSF1B, TSPAN14, ST3GAL6, PIK3C3, PLA2R1, IL23A, PNPLA7, POLD3, METTL3, SHISA7, GPR37L1, PIGS, HSP90AA1, PRPF40A, HYAL2, RBFOX1, GPR32, KCNN1, IL12B, MFHAS1, HEXIM2, SOD2, KIF16B, KARS1, SLC6A7, YY1, EML3, GOPC, SOX9, RASEF, HPSE, PLAC8, NUDT4, MAFF, TERF1, RTN4RL1, SSTR4, NDUFS2, GSDMD, FMO1, FOXL2, S100A10, NLGN1, SH3GL2, VPS37B, GRHL1, GET3, IRF1, NEDD9, TNFAIP3, SNAI1, LRRK2, FLT1, PHF10, MSH5, SMARCA4, RORA, RAMP3, MYH9, REEP1, XYLT1, SYT7, TNFSF9, KREMEN1, POLR3F, WWP2, IL1B, GRM3, ZFAND2B, NEUROD4, PRKAR2B, TRPV1, OR4D6, KLF2, PAQR8, MYO10, UFD1, STAR, PDE2A, LTA, KMT2C, SLC6A20, MPV17L, LRP5, OLA1, FOXL1, PDCD6IP, PARP14, TMEM59, MATCAP1, HLA-DOA, NKX2-1, KRT10, SHANK3, SMAD7, RXFP4, TCF7L2, PDE9A, HDAC1, TFAP2B, HAUS4, LRIG2, RABEP1, RPGR, MMP14, PRKD1, GLO1, KRTAP12-2, RUFY3, SYNE3, GPER1, FCGR1A, PICK1

Column: peerj-13-20467-s006.xlsx-c5_go_v2023_2_Hs_symbols-Unnamed_525
Genes (315): RBM24, FOXL2, MARK4, DNAH1, FGF7, KRTAP12-3, PAFAH1B1, RORB, IFT172, SLC6A3, OR4D9, FCGR2B, SPG7, MYPN, PARP15, SMARCA2, HLA-DRA, UGT2B17, MBD1, RAB31, SAMHD1, MAFG, SLC2A9, ITGAX, NCK1, OTUD6B, RNF6, OR8D1, GSKIP, MGRN1, PKD2, OLFM4, ZFYVE1, SYF2, PIP4K2B, TCP10L, HGF, PKM, FLT3, ITPR1, HERC4, GPC1, RSAD2, PHF14, PABIR1, RPGRIP1L, GPR108, MYO16, MICA, SEMA3B, ITGB2, PIGT, REEP2, SOD1, SLC25A18, TOPBP1, OR4D2, HSPA1A, GDF9, LTF, GRM7, MMP3, FRRS1L, RFPL2, SYNJ1, NCAM1, JMJD8, SLC6A8, JPH3, FBH1, IL1B, NTF3, EVX1, TBC1D10C, PBX1, TEC, PLCB2, P2RX6, SDCBP, ZBTB38, RFX2, WDR41, H4C2, SEC24D, MTOR, UNC93B1, HES6, TMTC3, MET, PRKCA, KCNE1, PNPLA8, EDNRA, MYOG, SLC6A9, GRM5, ELP5, NDUFS3, UGT1A1, NUP35, IRX1, ELMO1, KRT25, ULK1, MNS1, SOX4, LEO1, SPTLC3, PARK7, TIMP2, LIN28B, TGFBR2, XPO1, PDE2A, POLD4, EML4, PLXNB2, VPS37C, PACS1, SND1, NR4A2, PDLIM4, NOP56, HMGB1, TRPV2, RPL13A, KDM5B, SWAP70, GET4, FDPS, HDAC2, SH3BGRL, EXOSC2, SAP30L, NDUFS7, HSP90AB1, VPS54, NLGN2, SERPINA12, NEURL1, IRF2, FOXA2, FZD5, MYL1, PDCL3, RAF1, SERAC1, HSPA1B, TAS2R9, MRPS26, RNF112, FGA, TOMM40, VAPB, MCUR1, ITGA5, GPRASP3, NEIL1, FGF21, PLSCR1, USP13, KIFC2, KRAS, S100A11, NCBP1, HPSE2, S100B, MRE11, SHTN1, MSN, NSG1, LYN, NPM3, MYO1B, MFAP3, KIRREL1, TBC1D1, LRRTM2, IL38, RABEP2, RYK, SLC26A6, PLCG2, IL23R, PLXNC1, NLGN3, PPL, FLRT2, IDUA, LMO4, TAS2R30, KAT5, HAUS5, FBXO22, TRHDE, SPNS1, KLF4, PLAUR, SDS, GLS2, LARS1, FOXO3B, SHARPIN, PRKD2, THRA, SYT8, PLCB4, HNRNPA2B1, TYK2, LILRB1, POLR3G, TNFRSF21, TMEM41B, KCNQ3, SNAI2, RTN4RL2, SPP1, TSKU, TOE1, RAN, MT1X, NKX2-2, LRP6, KLHL22, SMO, PRPF40B, PFDN2, TMPO, FCN1, LRP12, EIF4A2, TSPAN15, PDE3A, SPINK5, GSK3B, SSTR3, INF2, PIK3C2B, GRHL2, KIF1A, NRIP1, PRKCE, FMNL2, OAS1, TNFSF10, TP53BP1, G2E3, ZBTB16, MSH6, SIRT1, SMG1, NUDT4B, PYCARD, SRA1, KIF13A, NDP, LIMS2, DGAT2, CRIPTO, EVPL, SUMO1, PPARGC1A, IL12RB1, PIK3CA, SIL1, PBRM1, MEF2C, NEUROG1, P2RY4, FMO4, FRS3, HYAL3, KREMEN2, ONECUT3, MALT1, LGALS13, RNF180, F11R, RBMX, SH3GLB1, GABARAPL2, MYO1E, MAEL, KCNN2, ZNF418, PIK3R1, PTPRC, GRB10, STARD3, HTR1D, TOX, RASGRP3, FOXP1, XRN2, SPEF1, MAP4K1, TIPE1, HSPA5, PRPF18, SMARCA5, ST6GAL2, SOS1, SSTR5, SPN, SPAG5, KIT, WFIKKN1, MAGEA9B, TLX2, GRIA2, NSF, TENT5D, FCHO1, IL17RC, NDEL1

Column: peerj-13-20467-s006.xlsx-c5_go_v2023_2_Hs_symbols-Unnamed_526
Genes (319): ZNF598, POLDIP2, EXOC5, PLCB3, PIK3C2G, MTSS2, KLHL12, GRIA3, SEMA3C, MT2A, FCN2, IFT80, SLC34A1, THAP7, NR4A3, PKMYT1, TAS2R31, RPP25, NTF4, TDG, KCNJ8, RBM38, PCDH8, SLC6A9, PDE8A, HERC5, TNFSF12, GSN, RALB, GFAP, SERINC1, FGF23, TET1, NDFIP1, SARM1, SPX, GPR155, RNF181, FCN1, OR8D2, SCAPER, MBOAT7, PIGU, FCRL3, PIP4K2C, PARP6, MSH2, PML, GFRA1, GPC2, SYK, NLGN3, VPS37D, EDNRB, PARP16, GPR33, FOXRED1, EXOSC3, SYT1, SPOCK1, SLC30A1, FBXO27, PIK3CG, SLC25A22, FLT4, NCF1, FBLN5, OTX1, TNIP1, TBC1D10A, LIAS, SDSL, ST6GALNAC1, HSP90B1, NCK2, PACSIN3, OR4E1, MAFK, ELMO2, HNRNPU, KIT, SIRT6, PKD2L1, IRX2, SPTSSA, KRTAP12-4, RFPL3, NOP58, ZCWPW1, PLCD1, SNRNP200, LITAF, TEK, IL4I1, MEIS1, NLGN4X, SMG5, SPO11, WDR44, SPN, IFNG, CNOT12, USP15, WFIKKN2, TYRO3, IL13, SPPL2C, FHDC1, UGT3A2, PDE4B, KLRB1, WNT5A, TTBK1, TSPAN33, MST1R, TNNC1, LY86, JPH2, FER, STAP1, FPR2, FGB, MYL11, MYO7A, MAST1, HES7, ITPR2, PLXND1, PRKCB, MAP4K2, TOPAZ1, DGKQ, UGT2B28, KNL1, MYRF, LHX2, PIN1, NDUFS8, MFF, LPAR1, LIPA, GRHL3, SMURF1, INO80, TNF, HTR1E, PARP1, FMNL3, SESN3, KCNN3, FOXM1, MRPS27, HSPA8, TP53, OAS3, POMGNT1, TP73, SPHK1, PRKG1, FZD9, DNAH10, KDR, TRPA1, MT3, S100A13, GRM7, PIK3CB, KSR1, LARS2, NDEL1, MTA1, REEP3, TGIF2, PPP2CA, ENKD1, RGN, TYSND1, MZT1, SMARCA4, NSG2, FOXB1, ITGB3, PAGE4, KIF1B, FMR1, MIB2, HDAC5, KRT5, P2RX7, YBX1, RNF19A, LRRC26, SGCA, GRP, ELP6, SOX11, FDX1, SYT9, MYZAP, NEUROG1, SRC, MICOS10-NBL1, GABRG3, SHISA6, PASK, NSUN2, HMGB2, EIF4A3, FLRT3, HYAL4, HLA-DRB1, MAGEA3, RPL3L, TMEM43, OR4D5, SCN11A, NDST1, MICB, SAMSN1, MAGEB1, NUP50, EXOC1, SPINT1, GABBR1, TIMP3, VDR, P3H1, KCNQ4, H4C3, F2, SHH, XPO4, PIBF1, SMARCAD1, PTPRJ, HAUS6, RBMX2, S100A9, SLC6A4, ZEB1, RAB11FIP2, TOR1AIP1, PEMT, PRMT3, KCNQ1, NUDT5, TSPAN32, SKA1, IL18, GPRC5B, PLIN5, RASIP1, PPP1R12A, SPART, PNPT1, PRPF19, SIGMAR1, RABEPK, HGS, LRSAM1, GNAI2, TAF10, KRIT1, HSPA2, NKX2-3, PRP4K, MSTN, HRAS, LILRB2, FGF8, GABARAP, RNF7, PDYN, PFDN6, MAP2K5, MYO1D, TBC1D12, KIF14, USP20, LRP2, OLR1, PLSCR3, PPAT, PRKCZ, OTUD7A, SRARP, GRIA1, LY6G6F, SOD2, TACR2, JPH4, NR3C1, RPL24, GSTP1, THRB, RANBP17, STARD4, KYAT1, RUBCN, SHFL, NTRK2, NEUROG3, SLC7A5, IRF2BP1, FRZB, ULK2, HSPB2, ITGA7, PCID2, FSHB, MNS1, RAB8A, NDUFS4, SSX1, IL24, NEK1, KIFC3, MAIP1, TMEM106B

Column: peerj-13-20467-s006.xlsx-c5_go_v2023_2_Hs_symbols-Unnamed_527
Genes (319): TRA2B, IGBP1, PIRT, SLC7A1, GGA1, PRPF6, ULK3, NEK2, FGG, HLA-G, LRIG1, TAFA3, TOP2A, HNRNPA2B1, WDR54, RALBP1, KNTC1, KRT8, MAP3K8, LIPA, RUFY3, PDE4D, GRIA2, SIRT2, SPINT2, NDFIP2, JSRP1, IDE, SKA2, SERINC4, TNIK, GRIA4, SMARCB1, YBX3, RFPL4A, S100A16, RNF8, LHX3, PLCD4, OR4D6, OTUD7B, NF1, SEC14L2, TELO2, IL15, MYO5A, IRF2BP2, SPX, SPTSSB, STK11, PAFAH1B1, NDUFS5, TCAF1, PPCDC, NHLH2, KDF1, SOCS2, MAP4K4, ENSA, SRCAP, SMG6, SOX17, POLDIP2, MIS12, TIAL1, KERA, FUZ, ZMPSTE24, SLC9A6, FNBP1L, NAGLU, OTX2, SHMT1, USP30, PET100, ST6GALNAC3, OR8D4, MSX2, RPL26, WNT1, MAST2, PAX6, SLC30A10, PIK3R3, VPS39, RAB3GAP1, HSPD1, GPC4, PMP22, KCNN4, SLC9A3, VDR, PRKD1, GSG1L, INVS, FDXR, NDUFV1, TNIP3, POLD1, ITPR3, SGCB, MUL1, PTPRO, TNFAIP3, P2RY6, NAA80, ROR2, PPP1R16B, OASL, GAL3ST2, NUP54, KLRC1, NOP9, TSPAN5, PLCB4, RBMXL1, LSM14A, MYO9A, DNAH11, NCOR2, GABARAPL1, GRXCR1, REEP4, POMK, SEC23A, LY6K, DGLUCY, FCN2, TAL1, PRPF3, FOXD1, GAPDH, TH, LY96, PDZD11, PBLD, PROX1, PIP4P1, GTF2F1, SLC8A1, IL36A, PSEN1, TNNC2, PCNA, PCK1, PDGFB, TBC1D13, PKN1, TRPV1, TIMP4, SHISA7, ZFAND5, LACRT, TET2, ITGA8, KMT2A, SULT1A1, NDUFAF5, LRP4, HAUS7, USP17L2, PKHD1, SANBR, MBP, SKAP1, H4C4, PRKG2, PQBP1, GPR55, SMARCAL1, PIK3CA, MALL, KYAT3, SLC6A5, EXT1, IRX3, NTSR1, UCHL1, LCT, KIF18A, MSX1, PANO1, HTR1F, FPGS, FOXN1, FGFR2, MOAP1, SRC, SOD3, GPR161, EXOSC4, RANBP2, FERMT1, HHEX, FMR1, FEM1B, PARP2, FNIP1, MYL2, PIP5K1A, KIFC3, HTR2A, TRAIP, RABGAP1L, MAGOH, F2R, VPS54, FST, FGF9, SCN1A, GOLPH3, KRTAP13-1, NUCLEOLIN, TTLL7, UGT2B4, JUNB, MT3, NUDT6, ZNRF1, SPAST, OR4E2, PIGV, SEMA3D, IL3, KIZ, HESX1, ENC1, SREBF1, TICRR, ITPR1, MRPS28, SPI1, ITGB6, HERC6, PAK1, EFCAB9, TBC1D10B, SDHA, MEIS2, HSPA5, RGS2, SRPX, NF2, PIK3CD, SLC25A27, NDN, G0S2, TP53BP1, IGF1, MFN1, KIF20A, NCK1, L1CAM, TESK1, LIME1, PLK1, RTN4, TP53, MTA1, STC1, HOMER3, MTA2, RAD51, LMNB1, SETX, GPRIN1, SARM1, URI1, RBM4, FBP1, KRT1, IL18RAP, TMEM9, FBXO3, MKNK1, HSP90AA1, TSPAN8, TEAD2, TANC1, PGGT1B, OAZ3, ITGB8, NR6A1, POLE, HSPA1A, OPRD1, SPO11, ZACN, NRDE2, ELMO3, GTF2A1, RNF182, TAS2R38, NMB, FRAT1, SYT11, YOD1, FHL3, NTRK1, LRCH1, SLC10A7, HACL2, PLSCR4, SPOCK2, LRRC38, NSMF, GRIN1, MAGEB10, SEMA4C, EIF4G1, TNN, GGN, FLT1, NLGN4Y, NKX2-4, SOX9, FCN3, HDAC6, RPS7

Column: peerj-13-20467-s006.xlsx-c5_go_v2023_2_Hs_symbols-Unnamed_528
Genes (317): KIF20B, PRAM1, UQCC1, SERINC5, OR4F15, SKA3, POLE, SCN2A, FGFR4, SLC30A2, KCNQ1, KIR2DL4, SOCS6, LAG3, DGUOK, NCKAP1, LHX4, NIPBL, ZNRF2, OR8G1, FBXO31, YWHAE, IL36B, TMEM95, KRTAP13-2, RAB3GAP2, PRKD2, MRPS30, KDM2B, IDS, TESK2, TNNI1, TBC1D24, FOXN2, PRXL2B, GABARAPL2, HLTF, ITK, PRPF8, PIP5K1C, MAPK3, OTULIN, PITPNA, NDUFV2, MALRD1, FXR1, FOXK1, RYK, SST, GUCY2D, SRI, HEY1, TASOR, TEAD3, IL31RA, SLIT1, MFN2, HTR2A, RPL35, LMX1A, GTF2A2, LARGE1, KHDRBS1, SMARCC1, KLC1, OVOL1, PTPRQ, TICAM1, PTAFR, MAGOHB, PIK3CD, HDAC7, FGR, GPR68, MKNK2, PKM, ST6GALNAC4, F2RL3, RBPJ, OAS2, TTC1, SPATA22, NASP, FBXO17, MT-ND3, HNRNPD, PAK2, OR4D9, PPP1R10, TNXB, PGAM5, FRMD1, PRKN, PAPPA, NMT1, GPR17, NME1, RNF183, LCP1, VIPR1, SYT4, TENM1, TNN, RD3, PARP3, EXOSC5, LRP8, PDGFA, FN1, PENK, EZH2, WBP2NL, SEMA3E, TPT1, EMC4, GPAM, TSPO, GGA2, SLC12A6, SHMT2, GRIA3, TUBB, SLC1A1, ZNF365, SGPL1, PLCD1, NFATC1, SULT1A2, FTMT, REEP5, KIFC3, RHBDD1, TINAG, PHC1, LAT, USP33, NDRG3, SETD2, LRIG3, SPRY1, LYAR, RABGEF1, NTF3, PPP3CA, IL15RA, TP53, UCHL3, PCDH15, SASH3, WNT3A, HOOK1, GRSF1, LGALS4, LYZ, MORC2, PIP4P2, MTUS1, FGFR1, RTN4R, DNAH12, MYO9B, HERPUD1, SAXO1, NEGR1, IHH, RPH3A, LRRC52, SGCD, ZIC3, PCNT, TLE4, NEK4, NDRG4, SRP54, KASH5, POMT2, PRPF31, MAPK14, G3BP1, NKX2-5, SMARCB1, HSPA1B, FHOD1, FYB1, FERMT2, IRF3, POLE2, HAUS8, JUP, YTHDF1, TNFRSF1B, SAXO6, SP100, HSPBP1, TPD52L1, GAS2L1, ISL1, RRAGD, KYNU, TRAP1, PDCD1LG2, MUSK, NTRK2, SLC7A11, SPIDR, TET3, MTARC1, PKN2, HTR2B, PBRM1, TTC8, LMTK2, NRARP, GAL3ST3, RAMP3, FECH, RFPL4AL1, THRB, HSPG2, ORM1, MYO5B, SLC9A1, PLCG1, TCAF2, SRF, INS, NAT8, HIPK1, USP26, PIGW, FOXG1, SLC6A6, PANX1, H4C5, PPBP, EFHC1, GPRIN2, SHISA8, KLRC2, RANBP3, SMAD2, LRIG2, GRXCR2, NUDT7, MTRR, SPOCK3, ENPP1, TBC1D10C, SDHB, SLC25A28, MISP, STRA8, TREX1, FCRL3, TAS2R39, SPTBN4, TRAF3IP2, TBC1D14, ENO1, PPCS, NCOA7, PAX8, OPTN, IQGAP1, IL1B, TP53RK, HYAL2, SP1, MELK, NDUFS6, RBMXL2, MYL3, MRFAP1L2, WNT10A, IGF1, NSD1, RAF1, SRD5A1, ITPR2, GRID2, FCN3, OCA2, JPH1, ITGB8, NUP58, SELENOS, NOVA1, USP50, SOX18, GTF3C4, FNTA, PLN, RNFT1, SEC23B, PNPT1, KPNA7, LSM3, L3MBTL1, VPS41, S100A5, SLC16A13, ZC3H12A, MAGEB16, SRCAP, PAK1, PIK3CG, MCPH1, UGT2B7, ITGAV, MSX2, FLT3, TARBP2, PDGFD, LIPC, NFKB1, PIK3R5, GPC6

Column: peerj-13-20467-s006.xlsx-c5_go_v2023_2_Hs_symbols-Unnamed_529
Genes (316): SLC17A8, HDAC3, PARP4, HAS2, SEMA3F, PPP1R35, SLAIN1, NTRK3, HLX, MAU2, NFKBID, TICAM2, GGA3, HEY2, RUFY3, LRRC4C, TNRC18, S100A6, KAT2A, SMTNL1, FHOD3, TNNI3, SCN3A, TBC1D13, S1PR1, PLA2G10, PRPF4, KCNA2, NTF4, NDRG4, PFN1, STRN3, KIR2DL4, GSK3A, NSD2, FABP3, PTGDR, USP8, PARD6A, PPP3R1, HYOU1, LSM4, IRF4, FER, POLE3, FCRL3, KDM5B, SPON1, IL17A, PRX, WFS1, EXOSC6, MUS81, MAPK1, NDNF, SLMAP, PRKCB, SRPRA, RELN, STC1, SF3B6, IGF1R, FGG, PKHD1, RPL12, MED28, GAD2, PCSK1N, SSTR3, SH2B1, FLT4, YTHDF2, SOX4, TBC1D15, VLDLR, SLC30A3, LDLRAP1, OTULINL, USP36, MTAP, NUP62, LYZL4, LCT, ZBED6, ST6GALNAC5, EMILIN1, NKX2-6, EFNA1, WNT5A, RELT, H4C6, SEC24A, SPAG5, ITGAX, VAV1, FOXK2, MAPK7, RAP1A, SGMS1, IDUA, HDAC9, SLIT2, PIK3R6, GTF2B, JAG1, SCARB2, LIPE, SMARCC1, NNAT, NOX4, KCNQ2, GAS2L2, NEU3, NKAPL, ITK, PIK3R1, MYO6, PDE3B, TRMT10B, OSM, TH, TBC1D32, IL36G, SLC75A1, RANBP3L, DNAH14, LMX1B, MYL5, MDGA1, MT3, PGR, RAC1, NDUFV3, MLH1, MALSU1, PLCE1, LATS1, KIF26B, SUPV3L1, KRTAP13-3, POLG, TESK1, IL15, FOXN3, MRPS31, IL1RAP, ZRANB3, PLCH1, SLC25A3, FERMT3, TUBB1, HNRNPK, TRIM25, RNF185, PPT1, SRP54, TEX14, JPH2, NCF1, THRAP3, EZR, SMARCC2, THY1, SLC7A2, PCK1, UCHL5, MAPK8IP1, GPR18, TAS2R4, TUBB3, FOXN4, LIF, ENOPH1, PRKX, OR4F16, KLC2, LIMD1, RGMA, OVOL2, MEN1, UQCC2, VPS45, SULT1A3, FGF1, ODAD3, RPL41, TPRKB, LAPTM4B, PCID2, NRIP1, SIRT3, HTRA1, TREX2, HIPK2, SGCE, STRBP, GRIA4, KLHL12, FOS, SSTR4, PRKRIP1, PIGY, JARID2, ZFAND1, FFAR4, MPHOSPH8, EXT1, FRMD6, MYC, ISG20, SEPHS1, TRAF6, GPER1, PLXNB3, PMFBP1, SHISA9, UBR3, TPR, OR4E1, GAB1, LAMA4, FUNDC1, RIMBP3, GPRIN3, SPAG9, KRT19, TP53BP2, WNT10B, MYOT, GRIK1, SPC24, HTR1A, GGNBP2, LRP1, TERT, INSIG1, GUCA1A, POTEE, OC90, STUB1, PARK7, NEK6, TRAP1, HOOK2, RBPMS2, GPRC5B, FBXO33, SREBF1, RABGAP1, PRXL2C, SPIRE1, FOXA2, KIF23, FGFR2, NOD2, PHC2, RNFT2, LRP2, NDUFS7, MTUS2, SLC6A7, RBMXL3, HTR2B, LYN, TMF1, MTARC2, PDCD6IP, HSPD1, SPX, TCIRG1, TNFSF12, HSPA2, TINAGL1, GAL3ST4, MAGEB17, PKN3, MTOR, SPRY2, HEXA, NFATC2, JAK2, SDHC, MITD1, DHCR24, PTPRT, RALB, SLC4A1, PCSK9, FHIP1B, NUDT8, NCSTN, TNR, LRRC55, NDUFAF2, ZMPSTE24, SCART1, SOD1, RRP7A, TASL, PPM1D, ZNRF4, PIK3CG, FBXO2, IL34, PAK3, FYN, ORM2, POLDIP2, SYTL2, KLRC3, KIT, PITPNB, TTC4, PDGFRA, SLC26A9, LEP

Column: peerj-13-20467-s006.xlsx-c5_go_v2023_2_Hs_symbols-Unnamed_530
Genes (318): S100B, PIK3R1, GHRL, OR4E2, MAP2K5, SIPA1L1, TESC, IL1B, MYL6, PAK4, TFAM, KRTAP13-4, KRT8, SULT1A4, IL4, SSTR5, PRKCD, MAPK8IP2, FUNDC2, MKI67, DNAH17, NEK7, TAS2R40, NAPEPLD, POLG2, FES, OSMR, MUTYH, GALNT1, FIGN, LGALS3, H4C8, HTR2C, SLC2A1, HEYL, SLC2A13, MARCHF7, NLRP10, NDUFS8, PCTP, LZTS2, STARD9, TFAP4, IRF5, TIFAB, KLK8, ITM2A, PDGFRB, PCK2, GUCA1B, LILRB1, PITPNC1, KDM6B, FER1L6, NFKBIZ, LRRC15, FGFR3, MACIR, TIRAP, LRP4, ST3GAL1, PFN2, SOX6, SUFU, LAPTM4B, SFRP1, TP53INP1, JAK1, LATS2, PDE5A, SPOP, PRPF40A, NTRK1, TBK1, UGT2A1, NDUFAB1, POLG, NRIP2, VAV2, GRIK2, SLC51B, PPT2, RER1, TOP1, NKX2-8, GPI, VAMP2, FRMD7, RUNX1, RTRAF, HOOK3, RNF186, SRC, PILRB, TLR3, PHC3, TBC1D14, HEXB, LRRC7, PARK7, LYZL6, JAZF1, ODF1, IER3, MUS81, SLC6A8, VPS4A, PLCG1, GTF2H5, INSIG2, GSX1, SCN9A, ST6GALNAC6, ZNF219, POC1A, UVRAG, NDUFA13, TGFBR1, IAPP, MPHOSPH9, TOM1, RPL14, PKN2, TTC19, PDE4B, PIGZ, NPM1, MRPS33, KAT2B, SCARF1, PLCH2, LETM1, IDO1, TXNDC5, PRLR, PNKP, SLAIN2, MGARP, PSEN1, ITGB1, RBMY1A1, LIN28A, PDGFB, IGFBP1, CNOT12, SPC25, SDHD, PRDM1, ZSCAN4, TRDMT1, PTGDS, VDR, MYPN, PSIP1, MAGEB18, HTR1B, PLA2G15, KCNQ3, REP15, RANBP6, SLC18A1, NUDT9, ENPP7, EXOSC7, RAP2A, GSK3B, F2RL1, WNT11, NUP85, MAX, TREM2, SEPHS2, HGF, TARBP1, PCK1, PPP1R9B, IL36RN, GGT1, SACS, RAC3, NAV3, NEIL1, JPH3, SLC7A3, MAPK3, FABP4, SH2B2, OR4F17, SPARC, OLFM2, SPIRE2, KCNK2, SOX15, HSPE1, NCOA1, PARP6, LATS1, RIMBP3B, LOC102724428, GRID1, HMGA2, RACK1, TUBB4A, FOXL2, KLRC4, SYVN1, GPR21, STC2, KLC3, RGN, EXTL3, ZSWIM8, EFNB1, SEMA3G, LRRC8A, VWC2, HDAC8, IL36R, SGCG, DHCR7, SMARCC2, NECAB2, SEMA4A, POU1F1, UQCC3, MEOX1, ZC3H12A, SLC25A37, SYK, OVOL3, NOS1, SYTL4, FBXO22, FGF19, UFD1, FIBIN, SEC24B, SST, SLIT3, SLC30A4, TBC1D16, FOXJ1, HIPK3, JMJD4, SGMS2, FMOD, YTHDF3, HNRNPU, NOD2, LRRC26, PBK, PPM1E, FBXO38, PUM3, LONP1, RPGR, KIT, POLRMT, SMARCD1, RPL5, FOXO6, PGRMC1, FOXN4, LDB1, KREMEN2, RCAN1, NSD3, OR8G3, MDGA2, GAK, WNT7A, GAB2, SLN, FZD1, NDRG1, WNK1, EMILIN2, FGA, RANGAP1, MEFV, TBX1, KIR2DS2, ITGB1BP2, TXK, TRIM29, TMED9, FOSL1, GRID2, NKX2-1, GPHN, HSPA5, FKBP15, TRIM28, KIF25, SPATA22, HAX1, GAS2L3, GPS2, ZNF277, MLYCD, MX1, TPRA1, P3H1, NUPR1, PIK3R2, TNNI3K, SNAP25, TOP2B, MTDH, FER, NAB2, LIPF, NFATC3, IL18, ENTR1, PLK1, PRL, ORMDL3

Column: peerj-13-20467-s006.xlsx-c5_go_v2023_2_Hs_symbols-Unnamed_531
Genes (316): TP63, TGFBR2, ITGB3BP, STAM, SRF, S100P, ZDHHC2, TRIP12, LITAF, FABP5, TNRC6A, STAT3, SH2B3, FGFR4, SEMA4A, SULT1B1, GPR31, TBC1D17, VN1R1, PDE4D, PARP8, KCNJ11, MBP, UFSP2, MBD5, EP300, SLC5A3, LRRC38, ITPKB, SLC16A1, PLCG2, GADD45G, KIT, FZD7, MYC, TFCP2, HFE, NSMCE1, DNAH2, VAMP7, TGFB1, MNAT1, VAV3, PPP1R11, MTPAP, MAGED2, KIF2B, KLF2, MMUT, UQCC4, FZD10, YIPF5, MAPK8IP3, VWC2L, SDK1, KAT2A, TOP2A, TREX1, PYCARD, LRRFIP1, SOX17, RHEB, PIK3R3, LRP5, ODAM, NEIL2, EMP1, GALNT2, FBXO27, REST, TMEM163, SKOR1, GTF2A1, NEDD4, SLC18A2, LCMT1, TYMS, GAL3ST1, TF, IER3, PCBP2, GHSR, ODF2, PAK5, SMARCD1, OR4F15, RAP2B, SSTR1, HECW2, IL37, FOSL2, KLRC4-KLRK1, NDUFAF5, LAPTM5, RIMBP3C, PDGFB, JAK2, SUN1, RNF187, H1-0, TRPC4, NOS1, NSD1, SFRP2, MPP7, RPL11, RFT1, NCOA2, POU3F1, SCAF4, TARS1, FGB, PTGER4, VPS11, EXOSC8, LAX1, TADA2A, RPL30, TYSND1, JDP2, POLH, SLC7A11, PADI4, SNCA, LGMN, PRPF40B, PRMT1, NTRK2, KRTAP15-1, IL33, NOSTRIN, RAP1A, TNFRSF1B, PASK, POSTN, HIF1A, IL1A, TANC2, TBX15, MX2, FEZ1, SPHK1, SCN1B, KDR, FFAR2, SNTA1, EZH2, FOXL2, NDUFS3, MYBL1, MRPS34, SPOPL, PCNA, PIK3R2, SLC30A5, SERPING1, JPH4, SPC24, MYB, MTNR1B, RPL7, ITGB1BP1, PDGFRB, NAPSA, PRKAA1, OPRK1, NAF1, PON1, POT1, MAGEB2, HSPB1, WNK4, TOR1A, HTR2A, NBEAL2, FNDC4, HIPK4, PDLIM1, RUNX1T1, PHF20, SLC6A9, IRF6, NDUFV1, PLA2G4E, FOXO1, EFNB2, KMT2A, ZYG11B, GRIK3, ST8SIA1, PRKCH, HTR3A, TRIAP1, SLC25A4, NUP88, VPS4B, FXN, MLNR, SLC30A10, SMARCD2, PLCZ1, FAM110C, GPLD1, KLC4, TRIM71, SREBF1, KCNQ4, GUCA1A, LHPP, IFNA1, NPM2, STK11, LRRC8B, FRS2, MAP3K7, PIK3C2A, MIB2, MAP2K1, NUGGC, LAIR1, PASD1, SERINC3, FIGNL1, RANGAP1, PIN1, NCK1, SLITRK1, ENTPD1, PGS1, NKX3-1, TADA3, HMGB1, OR4F21, SH3YL1, DRC4, RAF1, PTBP1, TXN2, FBXO39, SOX9, IL21, NECTIN1, TBC1D15, PDE4B, PCM1, TNC, STEAP2, PROK1, VAMP3, SPP1, RBMY1B, RHBDD2, MDK, OTOP1, FGF2, GUCA1C, LRRK2, HRAS, GPM6A, POC1B, PHF24, SGCZ, IL5, TMC1, PKP1, LIPG, TNNT1, DHDDS, PPP2CA, IFI27, GPSM3, GRIN3A, HCK, KDELR1, LOC102724560, TAS2R41, GHRHR, NFATC4, RACK1, PDPK1, WNT16, LIG4, NEK8, GRID2, HPCA, OSCAR, MYL6B, H4C9, PLK2, NOA1, SEC24C, MBD2, MACIR, TJP2, LAMA1, SUPV3L1, ZNF580, FLNA, SLC7A6, TPBG, PITPNM1, ZAR1, NGF, FKBP1B, PRKCE, HHEX, MGST1, SHMT1, IGFBP2, OR8G5, INSR, PTGDS, FRMD7, MERTK, RTTN, SPDL1

Column: peerj-13-20467-s006.xlsx-c5_go_v2023_2_Hs_symbols-Unnamed_532
Genes (311): LAMP1, RFTN1, NECTIN2, MAP2K2, POLI, EP400, FNTA, KRTAP16-1, STAT4, SPAAR, HMGB2, TMEM250, SELENOP, NDUFV2, SPC25, PKP2, ZNF658, TMEM132E, PHF20L1, SSTR2, PRKX, SHMT1, PARP9, PHB1, MYL9, PRP4K, SNTA1, TNFRSF11B, GALNT3, LILRB1, PLA2G5, TAS2R42, IL4, OR4F16, GEM, RALBP1, TBC1D23, VAMP8, TFDP1, PTGES, RAP1B, RPS13, SCAF8, PAX8, UNC5CL, TRIR, PTK2, MAGEB3, MYCBP, LYN, OSTF1, TARS2, UBAC1, PDLIM2, NEDD4L, MDGA1, MTOR, TNRC6B, WNT5A, RBMY1D, OGT, SNCA, HMGB1, ZAP70, NEK9, ST14, KLRD1, MSN, PLS1, PON2, PINK1, SMARCD3, ZDHHC2, GPX1, SUN5, DHDH, PDE3A, TRIP13, FYN, HEPACAM2, MAK, MBD3, NTSR1, KRAS, FIGNL2, FLNA, SEC24D, RNF19A, HTR3B, PCNP, POU4F2, FGD1, SLC30A5, LMO1, FZD8, KCNQ5, PRKCH, ENTPD2, LCP2, NLRP14, FADD, MTR, SPI1, PDPK1, PITPNM2, MBL2, LRRC8C, PIK3R3, NCOA3, HAND2, METTL14, RPL23, GAL3ST2, MYO18B, SULT1C4, SDC2, UQCC5, NOS1AP, STK24, VAMP7, RUVBL2, TBX18, MECP2, ZC3H12A, HIC1, CNOT12, KEAP1, GPRASP3, PAK6, SEMA4B, GRIP1, IL1B, LHFPL5, VPS18, IREB2, MAPK14, NIBAN2, JAKMIP1, RANGRF, FGGY, HGD, MRE11, SPRED1, JSRP1, TOR1AIP1, PPP2R1A, NUP93, ST8SIA2, EMP2, RAP2C, LCP1, PRKAG2, KLF4, KIF2C, RPL38, MYD88, SGIP1, UCP1, NFE2L2, RNF114, THY1, SMARCD2, NBR1, NSMCE2, FOXO3, PLK3, NPHS2, PATZ1, POU3F2, NKX3-2, TBC1D19, RIDA, IFNG, NBN, PRB3, GIP, TRIM15, FGF21, IL22RA1, EXOSC9, PRR7, KDELR2, TOP2B, LRRC52, ITGB2, NVL, PDGFC, LAX1, KAT2B, HSF1, TP73, SLC8A1, IER5, KLHL42, GRIK4, PEG10, TGFBR3, SRI, NPM3, NPC1, FOXA1, OTUD4, MRAP, FZD2, SLC18A3, GHRL, FLOT1, JAK3, JAG2, MICAL1, TYRO3, ZFAND1, SPECC1L, PIK3R4, TPRN, PYDC1, IRF7, PTBP2, TSPAN4, SH2D1A, CIMAP1A, OR8H1, HPS1, SLC39A12, H1-1, TRIAP1, VPS52, DNAH3, PDXP, RHPN2, LAMA2, S100Z, LIMCH1, KITLG, TGFB2, PLCH1, SH3PXD2A, GPR37L1, RUNX3, LIPH, HTR2B, FSHR, TNNT2, HCN1, GTF2A1L, NFS1, OPRM1, STEAP4, SH2D6, SWSAP1, NSD2, TBC1D16, PIK3C2B, IGFBP3, PCSK1, MRPS35, IFNA10, PARK7, SLC25A5, NCK2, FRS2, GPR158, GUCA1B, THBD, SERINC5, LRRK2, FER1L5, FBXO4, MAPKBP1, F11R, MYO18A, FGA, FBXO31, NDUFAF7, VSIG4, OR4F29, PPEF2, SLC7A11, TAF1, FAM149B1, SRC, SHMT2, GAL, LRWD1, TAF7, SNTB1, STC1, IL6, EFS, MAGT1, RALA, HSPBP1, TXNRD2, JPH2, LRTM1, NBL1, HLA-DRB1, MOV10, KCNJ8, SLITRK6, SLC12A5, TMEM230, POTEE, SLC30A6, GUCA2A, PROK2, GRIK1, WNT2, PICK1, RGS2, MGST2
